Paper: PMC7933108 (part 2 of 3)
Source: Rummagene, which extracts columns of genes from supplementary tables. Genes are given as human symbols even where the study used another organism, and not in the table's order.

Column: NIHMS1656365-supplement-1656365_SuppData11-12.xlsx-11-1G_2hr_inducible_H3K27ac-Unnamed_14
Caption: H3K27ac enrichment at each of the post-stimulation time points (Fig. 4 a and e; **Supplementary Data 11**)
Genes (1654): PCYOX1, MTNR1B, C19orf81, BCL2L13, MARVELD3, CPNE8, IBTK, APBB1, TTC21A, LYST, CLDN12, RGS2, NMBR, HNRNPL, PACRGL, AIPL1, FNDC3A, COL1A2, RCAN2, SLC7A8, GALNT13, LDLR, ARHGAP44, FRRS1L, MACF1, LRRTM4, DGKD, TMEM100, KLHL41, PTCHD4, FAM50A, TENT5A, C1D, CDIN1, PMFBP1, YIPF6, TMEM170B, SPSB4, EHD4, SERINC2, TMPRSS13, TRIO, STEAP3, EFNA5, GAD2, XKR6, HSPA13, IKZF2, MAPK1IP1L, CTNND2, MOSPD1, BANP, SPACA7, NCALD, ETV6, SIK1, CDH2, RBM23, ST6GALNAC3, SLC7A7, CPA6, HABP4, AARSD1, STAC, CRHBP, ATXN2L, TMEM244, CSMD1, INSM1, CSRNP1, ALKBH3, LGI2, FNDC9, UBE3A, IFI44, DCC, KHDRBS2, YJU2B, MAP2K1, SNAP25, STK32B, TNR, XIRP1, NPY1R, CCNL1, GGA2, FGL1, ARPP21, AMY1A, OSBPL8, FIGN, CSNK1G2, CLCN6, TNRC6B, LMBRD1, GABRB2, CLEC2L, TKTL2, ZNG1E, CDC7, PDK4, DYNLT3, ADGRG1, TIAM2, SLC35F3, OVCH1, PATJ, CHM, CTC1, MAPKAPK3, HOOK2, CDADC1, ANO10, LRIF1, HES4, DYNC1H1, COL25A1, NPS, RPS29, LBR, LSM10, SLC12A6, MUSK, ARX, SLC19A2, GLOD4, LSM4, ETNPPL, MMRN2, SLC24A2, LMNA, CDC5L, CSRP1, IFRD1, PARD3B, MMUT, DDX50, E2F7, CRELD1, TYRO3, FAM229A, ABCA4, CASD1, RPA1, PIGP, CDK6, NCS1, RAPGEF1, MAP7, TMEM117, ASIC2, TMEM154, DGUOK, PDE8B, PTK2, AVPI1, CNTNAP2, COL19A1, TMEM233, GAS2L3, TMEM43, KRTAP21-3, TADA2A, EEF1AKMT3, SPAG4, HSPA4, CREB5, IDI1, IRX3, GADD45A, CCN6, PAF1, HINT2, PPCDC, HTR1E, CELF3, PNPLA3, MRC1, PPFIA2, NTMT1, HROB, YIPF7, LGALS3, PITPNM1, OTOL1, ADGRF1, TRAK1, ADAM23, FAM47A, IYD, TCIM, PLXNA2, TM9SF3, SHTN1, INAFM1, EPB41L5, CNGA2, COL11A1, SEL1L2, AASDH, FAM76B, EXT2, RHEB, CUL2, FAM107B, EPB41, SLC4A4, PCYT1B, SRRM3, PPIB, RASGRP3, DUSP3, LRRTM3, DHCR7, PHOSPHO2, PPP2R2B, FDPS, EEPD1, LIMS1, SLC25A40, WDR41, DMRT3, TANC2, RHOB, ABLIM3, ZNF496, ACOT12, LRRC4C, OR8B12, ESYT1, EGR2, PHLDA1, PMVK, C1QL2, PCDH9, ITPRID1, ATP2B2, E2F5, SPANXN4, GPR45, LIPG, EPS8L3, PLPBP, STK35, PRKCB, MAPKAP1, DDX10, NIT1, FOS, CA5A, SPRY2, PHACTR4, ETV5, ANKRD55, GUK1, NXF3, BTAF1, STXBP5, SWI5, CHRM3, UBE4B, HSPA8, CLASP2, POMP, MGST2, PIK3C2A, CHAC2, VASP, STX2, MRPL55, OR10S1, ARC, SIK3, TMEM196, CYSTM1, HMMR, KCNJ16, PBOV1, EEF2K, INHBC, IL13RA1, LRRC73, GSTCD, FAM133B, LRRC9, CTH, ORMDL3, CHSY3, SLC16A7, IL1RAP, IKZF1, SYCP2, RNF223, BTBD9, FCGR1A, CASP9, TPD52L1, BBX, ZNF331, STBD1, SC5D, ARL14EP, GNPDA2, RERE, SIK2, TCEAL9, CFAP20DC, HRH4, AGPAT4, SETD7, CBARP, AGTR2, MICAL3, GNAQ, ATF4, TLE3, FYN, ZNF165, SORBS2, LARGE1, KCND2, TP53BP1, PCDH11X, TRIL, AMY1B, C8orf48, CD82, FAM185A, PFKP, ESYT2, SEM1, ELOVL5, CDK1, IRX2, PROM1, HAS2, PHF3, KRTAP2-1, KIAA1217, SNTB1, ADAMTSL1, KLF6, APBB2, OR52E2, ZNF281, PDE8A, SLC6A17, CFAP119, FREY1, PBXIP1, FAM131A, FLNA, FMN2, RAB6D, BEX4, RBBP8, CRMP1, SEZ6L2, PRDM14, KCTD8, GYG2, ZSWIM7, NEK7, TCEANC, AGTR1, HMGB2, CEP15, DUSP6, HIVEP2, GNB4, TPP2, MEOX1, GPRC5A, KIF4B, POFUT4, CCDC196, SARAF, PMF1-BGLAP, CIT, SLC17A2, DAAM2, PKIB, ISG20L2, GBA3, TMCC2, MMAB, DDX53, ANXA2, FSHB, NEDD4, GRIP1, ACSS2, IL12RB2, SLC2A8, ARHGEF5, TMEM200A, RWDD4, ZNF516, SLC4A7, ZC3H12C, DNAH8, ALPK2, SLC8A1, SLC25A13, OPRM1, ARL4A, USP13, PSME3, NTM, FLVCR1, RPS9, GPR3, LSS, ITGBL1, TGFBR2, TAOK1, ZDHHC14, CCNB1IP1, RBM19, EGFLAM, LPP, MGST1, BCOR, BMP2, CATSPER2, ARMH4, ZCCHC17, IGSF1, ARHGEF35, NSMF, WIPF2, DTL, UNC5B, BTRC, NAA20, TMEM236, PTPRZ1, ABLIM1, CARD18, IQCK, FYB2, RIC8A, SCOC, VAV3, PGAP2, ZFC3H1, RAB28, GPAM, OSBPL3, PRSS54, COPS8, CNN1, PLEKHA5, TRIM67, FBXO33, PDGFB, CTRL, MAGT1, SAYSD1, CIRBP, SELENOI, SPATA2L, KBTBD3, MANF, GPR50, GJA10, CIMIP1, TNRC6A, RNF225, SAMD4A, SESN1, IQSEC1, SMARCAL1, ENSA, RPAP3, SLC2A6, SUPT7L, ICE1, NUMA1, ACD, FAM13C, NR3C2, NFKB1, DEDD2, SLC22A16, RXFP2, THAP7, TP53INP2, UACA, TXLNB, SPATA31A6, PXDNL, GFRAL, DENND4A, SLC25A3, IGFBP3, LRRC8B, SLC71A1, TRAF3, FOXN3, MRPS21, MSMO1, WSCD1, AP1S2, FAM216B, NDUFS5, ONECUT2, IFT172, ANKS1B, NUDT13, GALNT11, BBS7, NCR3LG1, GNG4, ELAVL4, MAMLD1, IFT57, SEMA6D, TAF10, BCHE, ODF2, KCNH1, ERRFI1, KCTD20, GEM, NR4A3, USP2, TRAF5, KAZN, ANXA1, THBS1, GAS1, ADGRG7, LAMC2, GABRB1, TEX47, SH3GL2, PCK1, KLHL4, CHST14, TLR4, SFXN3, STAT3, GLCCI1, SLC7A1, PPIG, ROBO2, BRINP1, PHF20, KCNK1, TINAG, POLR3B, PCDH7, SLC1A2, SPIDR, NOX4, EMD, ARHGEF3, EDEM3, CCDC149, POM121L12, CDC26, SLC7A5, ISCA1, PDE4DIP, PRPS1L1, PRSS23, FDFT1, IFNGR2, FDX1, RIPPLY3, BCL2, CCDC63, SGIP1, SF3A1, H4C8, HRH1, LARS2, DIO3, MSX2, COA1, ATXN10, XPR1, STARD13, SLC35G4, CRYAA, KCNA4, CXXC4, PEF1, SNCA, MTMR1, ATG14, ATP1B4, ST18, BLZF1, CELF4, ZBBX, CAPN6, CRADD, BCAS3, WNT8B, NUP210, TDP1, RANGAP1, NRG1, PNOC, EEF1A1, PDE4D, GABRR1, WDR89, SPP2, PFDN4, SPRED1, NR5A2, TSEN34, SLC38A6, UBE2W, PTPRN, PRKAG2, CRABP1, FAM167A, VWA8, CELF6, PLAC9, LOXHD1, NEK1, FAR2, CCL27, ZNF398, ZNF540, GREM1, TMEM182, TMEM200C, KIAA1210, DLD, KIAA1614, EGR4, PARP8, ADCK5, RPN1, CYSLTR2, PHKB, UNC80, FBXO15, FNDC3B, SAG, CLN8, ELOVL6, TWIST1, KLF4, TSHR, SEMA4B, TRIM2, CCDC85B, MATCAP2, ITM2B, FBXO7, RASGEF1A, SAP30BP, BYSL, INSIG1, PICK1, DLG2, GTF2IRD1, ZBTB20, FHIP1B, VAMP3, NAV3, ALKBH6, STARD3NL, FN3KRP, CTNNAL1, PACSIN2, IMPDH2, MC4R, HMGA1, SLC4A3, SLC39A10, DCX, COL4A1, DCAF8L1, LEKR1, PWWP3B, DCUN1D3, DUSP19, PDE1C, GINS3, PREX1, F2RL1, SLC36A4, EPB41L1, CMAS, CCDC191, HIVEP3, CFAP36, BCL7B, ZSCAN18, DGCR6, SUCLA2, ZBED8L, KIF1B, OOSP2, BTBD8, DUT, MRPS15, PEX6, VMA21, CDK20, BET1, TPH2, PPIP5K1, TMEM94, KCNG1, BEGAIN, CPXM2, CLCN3, ATP8A2, CFAP47, ERCC1, CGGBP1, MAML3, ADGRB3, PPP1R17, CDH9, TACC1, C9orf72, SEC22C, ANKH, SYT5, MAGEB1, PLCB4, IL21, HMGCR, CYRIA, AFF2, PTPRD, CAST, EFR3B, FADS1, EGR1, CDK2AP2, GTF2IRD2, PNPLA8, RPL19, CTNNB1, FGF13, ACVR2A, TTC12, TMX3, IFT43, PTN, EPHA3, SYCE2, PPP1R36, ACVR1C, RADX, GREM2, QPCT, OPCML, RPS6KA6, PPP4R3B, NAB2, OR52N2, RAB35, DDAH1, CELSR3, RASAL2, LEF1, AKAP13, ANKRD1, GUCY1B1, TIMM44, SLC25A25, CYB5B, KDM4C, SH3KBP1, VCX, SNX7, ELFN1, GOT1, ITGAV, LYRM2, JUNB, ADAMTS5, CYP2C8, DUSP26, REL, RPE65, RNASE1, MXD1, ACTR3B, ATP1B3, MARK1, ZSCAN21, PITPNC1, MFF, PLEKHA1, CDC37, CHD5, ABCB10, ATL2, MDGA2, KCNMB2, PEX11G, SNX29, PTP4A2, OPA3, PI4KB, GALNT2, COQ7, DOCK5, P2RY1, NAMPT, EIF4E3, ARHGEF7, ZC3H4, CES5A, SYNGAP1, ZNF124, ZNF891, PGAP1, AGR3, PRPF18, ABCB4, SLC41A2, CDH6, BCL2L11, UCHL5, RBMS2, ACADS, MPV17L2, CYCS, RASGEF1B, FOSL2, USP11, NDUFV1, DNAAF11, PMEPA1, BRAF, NBEAL1, PABIR3, SLC45A1, DTNA, IQSEC3, GJA1, RAB3GAP1, ATXN1, ANK3, TRIM45, MTUS2, NUAK2, YKT6, EQTN, MGAT5, SIDT2, SFSWAP, OSBP, CCDC32, HNRNPH2, CFAP61, HYI, MRTFA, PTPRH, WDR25, RHOBTB1, NEDD1, PLPP5, SNX9, EFHD2, PTCHD1, NCK2, VGF, POMT2, TCF4, ZNF76, SLC10A7, TNFRSF11A, RBM43, MRPS27, NAF1, PPIAL4E, USO1, ADCY8, DACH1, IPMK, C2CD3, NETO1, TOM1L2, ERF, NENF, FAM234A, NDN, MASTL, CCSER1, SMYD3, HSF2, TEX44, SLX1B, GABRG2, SREBF2, BMP6, OPHN1, RIN2, MPZL1, COMMD8, PDE4A, CNTROB, IQCC, PRDX5, CDKAL1, SERP2, EXD2, EPB41L3, MBNL2, MED9, ARID5B, LACC1, RTN4, COTL1, ESRRG, RIMOC1, NUDT12, PPIE, SLC9A9, HNRNPA3, TPD52, BCL6, WASF3, ATP6V0A1, HMGCS1, KCNK9, EPM2AIP1, SPATA7, LCA5, ABCA12, NUDT18, GAP43, CD180, KIF26A, TCF12, SHISA9, GCH1, ARMC2, MAGI3, NABP1, GABRB3, GPC6, EGFL6, AHCYL1, DAD1, ZNF367, CDCA7L, CARD10, STOX2, TMCC3, RUSC1, ATF7IP, MRPL33, HTR2A, RNASE9, NUMBL, NSUN6, NEDD9, ATP6V1E2, STAU2, ALK, CDH11, CC2D1B, EML6, PDE4B, BAG3, DUSP10, FAT3, TMEM97, UMODL1, HMBS, RAP2B, TNFRSF18, TRAM2, SORBS1, GPR34, MGLL, CCDC28B, PLCL2, CNNM1, TZMP1, PTDSS1, AGAP3, DUSP14, SCD, AKNA, MEF2D, CASP3, PHACTR3, GGN, DEPDC1, HSD17B7, HMGB3, ABTB3, ACTRT1, ZNF324B, HDGFL1, NSRP1, EGLN3, PLA2G4A, HDAC5, SECISBP2, TCN1, AMER3, FAT1, WNT16, MYH15, ENOX1, POPDC3, C1orf198, GPM6B, ZSCAN22, USP36, KICS2, GMNC, GAPDH, GNA12, CALCRL, CITED4, SH3BGRL, KIAA0319L, ASAP2, TNKS, MLLT10, C5orf47, COX7B2, OXNAD1, FAM163B, MTRR, TNFAIP1, ARID5A, ZC3H15, LHPP, SHC4, EMSY, ADRA1A, PEX26, GJC1, ACSL4, THOC6, MAFK, SAMD5, VPS50, CCDC13, NIPAL1, HS6ST3, YPEL4, PRPS1, SHISAL1, GRK3, RPS19BP1, EDN2, TTC29, KIAA0513, KDM6B, KCNIP4, WSCD2, SCN3A, DUSP8, RTL6, PCLO, CRTAM, FBXO32, WIPF3, CSNK1G3, SLCO6A1, P2RX4, ARFIP2, FREM3, GALNT7, LIAS, UQCRB, SERPINE1, OXR1, CHRM5, KRTAP2-4, ARL17A, DXO, RGS7, TTC3, GLI3, ZNF407, COBL, PMAIP1, PRXL2A, SGCE, CPEB4, DNAJA4, ASPH, DCBLD2, CALN1, SIPA1L1, RIPOR2, LINGO2, FOSB, BTBD3, DLK1, GPR153, TASP1, TYK2, ACACA, CSRNP3, MAT2B, CIMIP6, EPHA4, DNAJB2, HHLA1, SCG5, PAM, ATP10D, SCUBE1, HDAC9, TSPYL5, CIMAP1C, DUSP4, ARMCX2, IL12RB1, CNTN5, MAGEL2, YWHAQ, ANKS1A, TMEM86A, ZNF77, ZCCHC12, PPP1R12A, ZIC4, PTH2R, SYAP1, RAB38, RBM4B, DIP2B, BMF, MAFF, SHC3, RNF217, MYO16, PROKR2, MTUS1, TMEM242, HSF2BP, PYROXD2, JOSD1, SNX4, ARID3A, ATG16L1, BCKDHB, CEMIP2, ACVR1, ARHGAP18, FRMD4B, SMARCD3, CD46, NBPF15, ACTL7B, MAPRE1, ZNF660, FAM161A, ZNF704, KLB, MRPL35, NEK10, AMPD2, SH3RF2, MEIS2, NDUFA12, CLU, CREB1, ELOVL7, RCAN1, ABLIM2, ARHGAP27, G6PC3, LDAH, DNMT3A, RPL37A, FBXL7, HLA-DRB1, KIF26B, SERF2, ARFGAP2, AARS1, ASAH2, CDH4, FOXQ1, NSMCE2, KCNU1, XPA, CHPF, LIMS3, ZNF202, RPS6KA2, CX3CR1, CHMP4A, BMP15, ANKMY2, ACYP2, OR2V2, TRIM39, KATNAL1, GALNTL6, FMN1, DCLK1, EIF2AK3, UTS2, TFE3, PLEKHF2, YPEL5, ATP1B1, PPP2R1B, CHN1, ANAPC10, KCNA1, MGST3, SLC38A11, CLBA1, PARD3, HDDC2, KCNC2, VPS26C, NSUN4, NCAPG2, RNF7, GMDS, CEP44, SRRM1, CNOT7, SERP1, IGSF22, R3HDM2, GRHL1, PRSS56, WDR81, FZD1, ANK2, DUSP2, WHAMM, CLNK, LPIN1, RDH11, SYT1, RHBDD2, KLHL1, EOLA1, CHRNA9, SLC8A3, TEX30, ALG5, CREM, PTPRE, KCNAB1, FDXACB1, PLB1, ARL4C, CCNT1, MDGA1, FKBP15, NPC1, DESI1, ARPP19, CELF1, DDX19B, SYTL5, LYNX1, RFC3, INSYN2A, MAPK6, ZFAND3, PRLHR, DRD3, RAB9A, VEGFC, SCG2, NF2, USP17L10, ANAPC4, HUNK, STX4, NUDT16, KRAS, COL12A1, ZNG1C, ARHGAP36, GRIK2, TAFA2, TMEM130, SPART, PSME4, TSPYL4, LRATD1, KXD1, DCTN4, STX5, SPATA24, RELN, ADAMTSL5, TNFRSF9, STXBP6, MSRA, MKLN1, FZD3, TRMT9B, COL4A4, GMPR, GPN1, PPARGC1A, SELENOK, PRMT9, LRRC17, COLEC12, RNF168, RESP18, APOC1, MSX1, IGF1, ELMO1, SNTG1, TNFAIP3, ZNF185, NMUR2, LIPC, MAP4K4, CACNB2, ERCC6L2, KRTAP4-5, RAI14, SCAF1, STAC2, CAPZB, APBB3, APTX, TESC, JARID2, ATP8B4, XBP1, BCL10, INPP4B, SMIM29, DCAF4L2, PDXDC1, TMF1, TMEM74, TMC1, YJU2, GPHB5, ADGRL3, VCAM1, SEPTIN10, GLRA3, TRAPPC9, CD28, CAMTA2, PCSK1, CYP51A1, ACLY, VCX3A, OR2F1, HCN3, INHBE, NSMCE3, PPEF1, KCNQ3, LRRFIP1, ILRUN, GBE1, PRR16, FAM171B, ACSL3, SCN11A, HPS4, PTEN, STMND1, FGF14, TXN2, CASQ2, LNPEP, TOX, PABPC3, OR4F6, BICDL1, GLP1R, POLD2, OTOGL, TFDP3, CAMSAP2, TCP11L2, GABRG1, CLSTN3, CADPS, KDM4B, COL21A1, DUS4L, TSPAN9, GALNT8, LDAF1, DNER, GLI1, GPR171, CETN2, LRCH1, FBXO16, LMLN, ACTA1, AGAP1, AP1S3, CCNH, MALL, PALM2AKAP2, MZF1, CPXCR1, PSAT1, FBXO28, IARS1, NRXN3, EBP, B3GNT2, PPP2R5A, ENDOD1, MROH5, FABP3, XCL1, CDH18, CSRP2, PABPC1, ZNF184, SERTM2, AACS, LRRTM1, BDH1, ROBO1, PABIR1, NPAS4, SCLT1, NR4A1, EXO1, MAPRE2, HDAC6, CTNNA2, PKP4, C8B, AFF3, PPT2, LUZP2, RAD51AP2, PROC, CENPI, ZNF19, ELAPOR1, SUV39H2, ARRDC3, TRAPPC6A, DHFR2, BRSK2, MAP3K13, DDR2, SLC27A2, RRP36, MARCHF4, HS3ST5, HDAC8, GEMIN8, CLXN, NPFFR2, DNAH5, DIPK2A, NRXN1, RALYL, ADARB1, MAP1LC3C, NAA80, MTCL1, TSPAN5, NPAS2, TRIM66, ZBTB21, EIF4E, MCFD2, RAB40B, COL2A1, IRX1, PON1, TUNAR, DAAM1, ACAD9, DGKB, SPRED2, THAP9, NEU1, SEPSECS, DRC3, CRY1, KIAA0319, ZNF584, DOT1L, BTBD10, ARL17B, TRIB2, FFAR4, PATL1, MYO3B, HYOU1, SERTAD2, MYO6, AKR1E2, RNF122, PPP5C, NHS, SYNPO2, MAP2, MFHAS1, RNF128, H2BC21, PHACTR2, ATF1, GABRA2, ACTL6A, LIPT1, NUP133, TCP11, PDYN, ING3, NRSN1, ECT2L, FAM174C, LIMD1, ATG10, ADIPOR2, PCDH10, STK40, CKS2, SLC26A5, ALG13, HIVEP1, SMAP2, RGS13, GCK, DLX6, AP1G1, SQLE, GABBR2, TAF15, MMP20, PCSK6, RBFOX1, PRKAR1B, QPCTL, BRD4, FOSL1, FAHD2A, TBC1D8B, ETV4, ABHD16A, KDM2A, HSD17B12, HPGD, SLC39A3, HS3ST1, EFHD1, NAT9, BEX3, ZNF521, MNT, PAPPA2, MTMR11, IL6R, GAST, ATF3, CHD2, SLC2A13, PLOD2, RIOK1, FOXJ2, IER2, CABYR, MITF, STARD4, TFAP2B, CACNA1A, TMEM132E, ETNK1, SDCBP, PER1, OTOF, RSU1, GABARAPL1, SALL4, KCNS3, TRPC7, UNC13A, OSTC, UBAP2, CHPF2, KPNA2, CUTA, SNRPA, PEX5, PIP4P1, ADK, FAM3C, KCNA5, MKNK2, CKMT1A, SLC35G2, DGKI, RUBCN, SACK1B, SPOCK1, AGGF1, SV2C, HS3ST2, DAPK1, ZCCHC4, DNAJC12, UBE2T, AFG3L2, CHRM2, MEF2C, KIAA0408, CBLL2, ZNG1F, SLC24A5, ELP3, SSR4, FHIT, TBXT, ANK1, CALCA, QSOX2, KCNB1, IRS2, FGFBP3, SERPINE2, CIC, COQ2, RPRM, PER2, PDCL3, SLC13A1, OR8B8, CPEB3, MAPK4, NPNT, ZNF774, KCNE4, FAM184A, NEDD4L, ZNF385B, GADD45B, PRDX4, CDC42EP3

Column: NIHMS1656365-supplement-1656365_SuppData11-12.xlsx-11-1G_2hr_inducible_H3K27ac-Unnamed_15
Caption: H3K27ac enrichment at each of the post-stimulation time points (Fig. 4 a and e; **Supplementary Data 11**)
Genes (1657): ANKRD55, CHRM2, SNX4, EEF1A1, TAF15, CDC5L, TMEM117, LYNX1, MGLL, ISCA1, MAP4K4, FOXN3, RANGAP1, CAST, RAB40B, KCNE4, RPS9, HNRNPA3, ETNPPL, VAV3, PIP4P1, LRATD1, MYO16, HIVEP1, BMP2, PMAIP1, ANKS1B, FADS1, GJA10, HSF2, PTDSS1, KCNIP4, FAM171B, MAP2K1, SLC4A4, STK32B, MTUS2, MKNK2, ZNG1E, IL21, OR8B12, DTNA, ATG16L1, MALL, FFAR4, PROC, ERF, KCTD20, SPATA24, PMEPA1, PIGP, LRRTM1, CASQ2, DDR2, PAPPA2, DAAM1, EPB41, HPGD, NAMPT, LMBRD1, SLC4A7, FYB2, SAG, FGF13, TADA2A, QPCT, MAMLD1, BTBD3, GPRC5A, LDAF1, SLC22A16, CGGBP1, HMGCS1, IGSF22, OVCH1, SLC36A4, EPB41L1, TCN1, ADGRL3, ZCCHC17, STOX2, PLEKHF2, LSM4, FGFBP3, TFAP2B, GAD2, TLE3, JUNB, PHACTR4, GEMIN8, DIPK2A, THAP7, FBXO32, GPR153, CCNT1, ZNF185, TRAM2, APBB1, EIF2AK3, APBB3, ARHGEF3, CDK2AP2, FHIT, ZNF19, SPP2, CASD1, PHACTR3, ZNF202, ACLY, MAPK6, CDC37, CRABP1, NEK10, FOSL1, COTL1, HINT2, ZBTB21, EHD4, ING3, TMEM43, MMUT, TRIL, PTCHD4, SNAP25, WSCD2, EQTN, ALKBH6, ST6GALNAC3, ACTRT1, MAP1LC3C, SELENOK, IL13RA1, SREBF2, C19orf81, EGFLAM, FZD3, XKR6, DGKI, SYCE2, PPIE, SIK3, SGCE, LIMS1, KDM4C, GMDS, MRPS27, SIK1, GOT1, EEPD1, HMGB2, IRX3, ATF3, IYD, PTCHD1, CENPI, ELOVL7, RPL37A, COL1A2, TMX3, TRAF5, USP2, FAM167A, MTNR1B, POM121L12, ATP8A2, TZMP1, TMEM97, TEX44, GRIK2, LRRC73, STX2, GABRB2, ARID5B, PDXDC1, LIAS, ABCA12, CETN2, NAT9, ENSA, ELOVL5, MEIS2, DUSP19, SLC35G2, FAHD2A, PLAC9, CTC1, HOOK2, NSMCE3, IQSEC1, FDPS, PROM1, H4C8, AP1G1, FDFT1, FIGN, CITED4, GALNT13, TPP2, PCSK6, SLC24A2, APBB2, TNFRSF18, SPIDR, CCDC85B, RTL6, VGF, NR5A2, ICE1, BCL6, CNOT7, CXXC4, NTM, PTPRD, SPART, IL12RB2, HDAC9, NCALD, KDM2A, ZNF124, PRKAR1B, MGST3, COX7B2, DNER, EGR2, CFAP20DC, GJA1, CRMP1, CELSR3, ARID5A, ABTB3, ETV6, NPAS4, VCAM1, ASIC2, SHISAL1, PLB1, SCUBE1, PTPRN, MGAT5, FZD1, DXO, MAPRE1, TKTL2, EFNA5, SYT1, RHOBTB1, DIO3, SH3GL2, FNDC3A, GRK3, BAG3, RASGRP3, ADK, IGSF1, FDXACB1, TRMT9B, TYK2, PTH2R, ALKBH3, PDE4DIP, NCR3LG1, MRC1, INAFM1, PRLHR, PLEKHA5, PCYT1B, NDN, UBAP2, MFHAS1, ARHGAP44, PPP1R17, ITGBL1, GNPDA2, MAT2B, CADPS, ETV4, CLBA1, UMODL1, TMEM242, RWDD4, OSTC, OPCML, MAPRE2, KCNB1, STARD4, AGGF1, CNGA2, RBFOX1, CYRIA, DUSP10, GALNT11, NR3C2, PRSS23, TRAK1, CTNNAL1, LGALS3, SEMA6D, EDN2, GREM2, NSMCE2, SLC35G4, NENF, VCX3A, PRXL2A, PIK3C2A, ACOT12, DGCR6, CPEB3, AACS, EEF2K, GALNTL6, ARHGEF5, CCNH, GLI1, KIF26A, PLA2G4A, CLSTN3, GABRG2, PPP2R1B, SEM1, CRADD, NRSN1, NDUFA12, RAB28, CYP51A1, NUP133, SLC41A2, SIK2, PDE1C, TRIM45, ZNF76, FAT1, IRS2, FAM107B, ADAMTS5, MXD1, PPT2, ELP3, FLNA, TMCC3, ATP8B4, COL12A1, DACH1, CTNND2, SACK1B, TIMM44, HDAC8, CAMTA2, FRMD4B, CSRNP3, PRSS54, HSD17B7, PEX26, MARK1, OXR1, SFXN3, POLR3B, ADGRB3, SHISA9, GTF2IRD1, TAFA2, BBX, GPC6, SFSWAP, MRTFA, OSBPL3, FAM161A, BANP, TFDP3, CUTA, USP17L10, HSF2BP, GABRB3, PFDN4, SPANXN4, ARMC2, DNAJB2, NMUR2, SCG2, KHDRBS2, TTC29, KRAS, TMEM154, FBXO33, LIMS3, DMRT3, TPH2, LBR, SLC8A1, SERPINE2, RIOK1, PRPS1, CCNB1IP1, GUK1, AGAP3, PDYN, TCEANC, KBTBD3, PTPRE, CDH9, EOLA1, PGAP2, DUSP6, CX3CR1, HSD17B12, TASP1, GMNC, COL19A1, NUDT18, CDC42EP3, PRPS1L1, PABIR3, TNRC6B, TMEM86A, RNASE9, DYNC1H1, VEGFC, UTS2, ATXN10, STARD3NL, TOM1L2, RSU1, CREB1, AMPD2, PPP2R2B, SEC22C, LSS, FAM13C, WHAMM, CDIN1, PRKCB, LOC728392, NPS, FMN1, THOC6, LACC1, NDUFS5, E2F7, IFNGR2, COMMD8, HABP4, MAGEB1, SERF2, EMD, ADARB1, ILRUN, ISG20L2, PAF1, SLC25A40, POPDC3, EBP, CDH4, BCL2, PLEKHA1, EPHA4, SPRED1, APTX, CDH6, STMND1, RASGEF1A, TDP1, IARS1, CCL27, FN3KRP, DRD3, ANK3, MUSK, ACTA1, IL6R, MCFD2, SH3RF2, ACVR1C, SLC19A2, XPA, SLC35F3, AFF2, STAC2, GAP43, PDE10A, CEMIP2, XPR1, CTH, HSPA13, CRYAA, RHOB, CDK6, ITPRID1, ATP6V1E2, NUMBL, MACF1, NPFFR2, P2RY1, TMPRSS13, CHPF, POMP, KIAA1210, NTMT1, MYO3B, AGR3, TNR, CLXN, HMGB3, VAMP3, GABRR1, TEX47, NCK2, MTMR11, ADGRF1, IQCK, ADAMTSL1, MAGEL2, YJU2B, BCL7B, TNFAIP1, CSNK1G3, TMC1, PCDH9, RASAL2, CHMP4A, STAT3, LHPP, SLC7A8, ALPK2, MSMO1, SPATA7, FOSL2, CCN6, STEAP3, RESP18, ATP10D, ZNF367, KCNA1, SLC9A9, ATG14, DLX6, EDEM3, GAS2L3, TSPYL4, ZC3H15, BCL2L11, PTPRH, CSRNP1, NPC1, VWA8, ESRRG, SEMA4B, CIMIP6, STK40, RXFP2, ARHGAP36, BRD4, SCOC, ZFAND3, EPHA3, YPEL4, HS6ST3, MICAL3, LRIF1, CTRL, SV2C, INSIG1, LOXHD1, RELN, UBE3A, CLNK, PACRGL, PABPC3, ARHGEF7, ARHGAP27, PARP8, ANK1, ATXN1, PHOSPHO2, PLPBP, COL4A4, ZC3H12C, FOXJ2, NBPF15, UBE2W, SHC3, ARRDC3, GABRA2, DDX19B, SLC10A7, SRRM3, SC5D, CHM, ADIPOR2, IFRD1, KCNG1, NF2, OR4F6, AKNA, XIRP1, MAGI3, C5orf47, FGF14, HDGFL1, CHRM3, CREM, BEX4, NR4A3, GAS1, HMBS, FAM131A, MRPL33, RNF7, COL2A1, TMEM74, RTN4, GADD45A, HROB, PTN, TP53BP1, KIAA1217, GPR34, CHN1, DUSP4, NUMA1, SLC16A7, REL, COQ7, RAB35, NPEPL1, HSPA4, WDR89, COLEC12, ZNF891, MMRN2, CPXCR1, GPN1, NUDT16, MMP20, LNPEP, CELF4, EFHD1, CSNK1G2, YPEL5, HDAC6, NEK1, SUV39H2, PLXNA2, KAZN, BCKDHB, CFAP36, VPS50, CD180, GNAQ, APOC1, WSCD1, AVPI1, F2RL1, CUL2, ZNG1F, RNF217, CREB5, SYCP2, HNRNPL, ZNF385B, TESC, CDC7, RPRM, LAMC2, CD82, SEPSECS, CIT, KLF6, LEKR1, XBP1, PTEN, KCND2, EXD2, RPE65, GGN, PWWP3B, CLDN12, HIVEP3, USP36, ARPP19, CTNNA2, ZCCHC4, CRTAM, HYI, PDE8A, DCTN4, OPA3, LIMD1, RAB6D, PLPP5, LRCH1, G6PC3, DHCR7, STK35, DIP2B, SLC17A2, SNX9, FNDC3B, CKS2, TXLNB, ANKRD1, RDH11, ATF1, ARL14EP, AKAP13, ABLIM1, MANF, BBS7, CLEC2L, DLG2, GALNT7, DDX53, RIPPLY3, HRH1, CATSPER2, SLC27A2, TRIM39, DNAH8, SYAP1, TMEM236, USO1, TRIO, IGF1, NHS, HMGCR, GPR3, MMAB, ZIC4, ATF4, KPNA2, LIPG, TEX30, EEF1AKMT3, ABLIM3, TMEM200A, SLC39A10, ZNF704, ATP2B2, GEM, DUSP14, PCDH7, INSYN2A, RAB9A, BRSK2, NAV3, VPS26C, ZSCAN18, EIF4E, QPCTL, SCLT1, ATP1B1, BCL10, PCLO, CIC, YWHAQ, EXO1, LSM10, NIPAL1, CHD5, TMEM182, DNAH5, LPP, MAP2, KCNH1, COL25A1, ARL4A, CAPZB, ACAD9, KCNQ3, BCL2L13, HS3ST1, CRELD1, TNKS, PER2, EFHD2, RPL19, MDGA1, INSM1, CHSY3, FAM163B, RBM4B, OR52E2, CLASP2, PMVK, TCF4, RHEB, P2RX4, GALNT2, ZBED8L, NBEAL1, KLF4, TRAPPC9, SPOCK1, TIAM2, RAD51AP2, TGFBR2, FAM3C, TMEM130, MAML3, DOCK5, SAYSD1, KCNAB1, ABCB4, EPB41L5, ROBO2, TNFRSF9, IFT43, PPP1R36, FAM50A, ALG13, HDDC2, NPIPB3, MAFF, DHFR2, GAST, USP11, DAPK1, PCYOX1, SGIP1, LINGO2, ADAM23, MTMR1, CCSER1, OR8B8, HMGA1, ORMDL3, SPATA2L, CALCRL, GRHL1, IDI1, LCA5, SSR4, ADRA1A, HYOU1, TMEM196, CC2D1B, PCSK1, RPS6KA2, SF3A1, RNF128, ANXA2, PPIG, TMEM100, ACACA, CAMSAP2, SPATA31A6, KDM4B, ZNF165, IKZF2, ECT2L, SEL1L2, ZSCAN21, ITM2B, GCK, BYSL, ARHGAP18, FOXQ1, HPS4, MEOX1, ZSWIM7, NCAPG2, TNFRSF11A, KLB, RPS19BP1, SIPA1L1, COL21A1, FAM229A, SIDT2, DGUOK, LYRM2, IL12RB1, MSRA, CDADC1, ODF2, SETD7, SERP2, DUT, ARFGAP2, KXD1, CFAP119, TMEM94, MTCL1, POMT2, DNAJC12, SYNPO2, BCOR, CDK20, PTK2, GPM6B, LRRC9, ESYT2, PHKB, POLD2, SMAP2, CNNM1, LIPT1, PSME3, ATL2, THAP9, STX5, ERCC1, BCAS3, PPCDC, SCN3A, MARVELD3, SLC25A25, INPP4B, RGS13, PDE4D, KIF4B, TMEM233, RPA1, FREY1, TBC1D8B, EPS8L3, OPHN1, LMLN, MBNL2, RCAN1, PCDH10, BET1, PSME4, MAPK4, TXN2, ITGAV, WDR25, RPN1, SLC71A1, TMEM132E, GMPR, KIF1B, CDC26, ABCA4, LRRC17, SNTB1, ACD, CKMT1A, PRR16, NXF3, TMEM170B, TSPYL5, SLC2A13, ZNF521, SELENOI, PEF1, CCDC32, ACTL6A, TRIM66, FMN2, FAR2, NR4A1, ARC, PNPLA3, STXBP5, CELF3, HUNK, COA1, OR2V2, RNF168, NEDD4L, IRX2, SLC38A11, EGR4, GAPDH, DGKB, KCNA4, PARD3, BTBD10, MAPKAP1, OTOF, GABRG1, PHF3, CSMD1, MAPK1IP1L, PPP1R12A, RBM43, AFG3L2, GYG2, AMER3, PCDH20, DCX, KCNK9, MRPS15, PAM, SAMD4A, IQCC, ACSS2, CCDC28B, CNTROB, CYSLTR2, LRRC4C, KIF26B, BMP6, YJU2, FCGR1A, TSPAN9, C8B, DUS4L, MNT, SLC25A13, RERE, DNMT3A, MAFK, SQLE, CES5A, DENND4A, SLC2A8, PLCB4, SPSB4, GUCY1B1, BCHE, LDAH, IBTK, KLHL4, CTNNB1, DCAF4L2, NEDD4, GBA3, OR2F1, MAP3K13, PNPLA8, KCTD8, CCNL1, ANAPC4, PBXIP1, ZNF281, CHRNA9, HTR2A, TRIM43B, STAC, SERINC2, SMYD3, SMIM29, CALN1, CCDC80, SCD, MZF1, GABARAPL1, MRPS21, ALG5, CBARP, RGS2, E2F5, GADD45B, ARID3A, JOSD1, PHACTR2, TANC2, ZSCAN22, OOSP2, PKIB, NOX4, ARFIP2, CNTNAP2, MGST2, DYNLT3, PAK6, SCAF1, FLVCR1, ACTL7B, YIPF6, TRIB2, MKLN1, RASGEF1B, CD46, CHAC2, SNRPA, TSHR, LRRTM4, FAM76B, PI4KB, VCX, SNTG1, PFKP, PITPNM1, ZNF331, NETO1, TRIM2, CYSTM1, FAM185A, IL1RAP, NRG1, RIN2, KIAA0319, LEF1, CDKAL1, C8orf48, NAB2, TM9SF3, KIAA1614, CIRBP, ASPH, FAM184A, SH3KBP1, ESYT1, RPS29, ETV5, PATL1, SMARCAL1, PLOD2, DTL, ROBO1, STAU2, NRXN3, ACVR2A, AFF3, MEF2D, AP1S3, SDCBP, ZFC3H1, ENDOD1, FBXO7, EFR3B, PBOV1, FBLL1, ZNF407, HMMR, CA5A, DEPDC1, LRRC8B, AMY1B, DUSP8, KCNJ16, PATJ, TCP11, DESI1, SERPINE1, XCL1, PHLDA1, ARL4C, GINS3, RPS6KA6, KRTAP2-1, ZDHHC14, NABP1, CD28, HSPA8, STXBP6, FHIP1B, ARL17A, AIPL1, DGKD, NAF1, WIPF2, PGAP1, HTR1E, FDX1, IGFBP3, TAOK1, FKBP15, CDH2, SUPT7L, CEP44, YKT6, RAB3GAP1, RIC8A, TMCC2, MAPKAPK3, CCDC196, NMBR, NAA20, USP13, MC4R, ZNF516, GJC1, CHRM5, CPXM2, CPEB4, LYST, PPP4R3B, WNT8B, LARGE1, RBM23, AHCYL1, AARSD1, RHBDD2, COL11A1, PABPC1, CDCA7L, DDX50, INHBE, TNFAIP3, PHF20, SPAG4, ATP1B3, GFRAL, CFAP47, PPIP5K1, ANKS1A, TMEM244, OXNAD1, SLC8A3, RGS7, KIAA0319L, HDAC5, PDE4A, PDE4B, HLA-DRB1, SARAF, LPIN1, B3GNT2, CDH18, ZBTB20, MYH15, ELFN1, AARS1, KRTAP21-3, CEP15, ZBBX, ADCK5, NPY1R, UNC80, RALYL, CALCA, DOT1L, GPR45, TPD52L1, CPA6, EGR1, ZNF496, RCAN2, IER2, BMF, HIVEP2, RAP2B, TTC3, KRTAP4-5, DCAF8L1, ARHGEF35, SLC38A6, HES4, NPAS2, ZC3H4, DCLK1, BTAF1, MFF, DLD, PREX1, GPHB5, FOS, STARD13, SLC12A6, ANXA1, SWI5, SLC6A17, TYRO3, ATF7IP, AP1S2, NUP210, IQSEC3, ZNF77, PDGFB, NSUN6, C1QL2, MGST1, SPRY2, IFT57, SERP1, MEF2C, GLRA3, CNTN5, ETNK1, NRXN1, IFT172, SPACA7, NUAK2, C2CD3, KCNMB2, ARMCX2, IKZF1, GLI3, PEX6, SYT5, PMFBP1, GABRB1, ZCCHC12, CCDC149, ELAPOR1, KCNA5, ANO10, CDK1, SLC25A3, MTUS1, LMNA, KCNK1, TTC21A, ACADS, KIAA0513, WNT16, SLC39A3, PRRC2B, OPRM1, CDH11, PRDX5, GNB4, CMAS, TCEAL9, EML6, DLK1, ABLIM2, SNCA, KLHL1, ADAMTSL5, SLC13A1, RBBP8, IRX1, ZNF664-RFLNA, KCNU1, LARS2, EIF4E3, SERTM2, CAPN6, NEDD9, BTRC, SLX1B, COL4A1, DEDD2, COPS8, MDGA2, TACC1, PALM2AKAP2, WDR41, WASF3, TP53INP2, CPNE8, ADCY8, KICS2, SYTL5, FNDC9, ATG10, RAB38, NUDT13, SHC4, HS3ST5, WDR81, LRRTM3, PDCL3, NSMF, PACSIN2, ERRFI1, UNC5B, ELAVL4, OTOL1, DNAAF11, UACA, SPRED2, PDE8B, PEX5, RBMS2, ST18, PITPNC1, MAGT1, CHST14, BICDL1, RIPOR2, GTF2IRD2, CIMAP1C, ZNF324B, VASP, MOSPD1, ADGRG1, PRDM14, CRHBP, DCUN1D3, ARMH4, ALK, AKR1E2, DAD1, FSHB, RRP36, SLC7A7, PRMT9, PRSS56, ERCC6L2, OSBPL8, FAM216B, ZNF398, CLN8, BTBD8, NIT1, ASAH2, BEGAIN, MED9, ACSL4, BDH1, PICK1, GLCCI1, CFAP61, LUZP2, AGTR2, NEDD1, AMY1A, FAM133B, PPARGC1A, RFC3, ACTR3B, AGPAT4, SLC24A5, BLZF1, DRC3, AGAP1, ENOX1, ZNF184, CELF1, FBXO28, HNRNPH2, BRINP1, PARD3B, KCNC2, GGA2, PRDX4, DCBLD2, TPD52, TUNAR, TENT5A, TRAF3, ELOVL6, LRRFIP1, PSAT1, UQCRB, EPB41L3, ACYP2, TRPC7, OTOGL, CIMIP1, FBXL7, DUSP2, THBS1, SLC7A5, CSRP1, PNOC, SMARCD3, GCH1, ANKMY2, C9orf72, KRTAP2-4, PMF1-BGLAP, KIAA0408, KCNS3, FBXO15, JARID2, SALL4, FREM3, HAS2, KATNAL1, DDX10, ELMO1, MATCAP2, SH3BGRL, ONECUT2, FYN, ATP1B4, RUBCN, CYB5B, RNF223, PXDNL, FAM234A, NEU1, RBM19, SLC45A1, TSPAN5, RNASE1, PKP4, CARD10, TMEM200C, TCIM, RPAP3, STBD1, MAP7, EGFL6, PPEF1, BRAF, POU5F1B, FAT3, GPAM, SECISBP2, GSTCD, BMP15, DAAM2, ACSL3, YIPF7, PCDH11X, PCK1, LDLR, FGL1, SLC2A6, OR10S1, RADX, R3HDM2, PEX11G, TCP11L2, FAM174C, RAI14, DUSP3, NUDT12, PTP4A2, EMSY, FABP3, DUSP26, FAM47A, NEK7, PON1, SAMD5, GPR171, BTBD9, PABIR1, WIPF3, ATP6V0A1, GNA12, CRY1, PER1, BEX3, CLCN3, ANAPC10, SEZ6L2, SLCO6A1, ACVR1, GABBR2, GLOD4, IMPDH2, TSEN34, ZNF774, TBXT, CSRP2, ABHD16A, TFE3, CARD18, CCDC63, GNG4, CELF6, ANKH, CYP2C8, EXT2, SNX7, EPM2AIP1, GLP1R, TTC12, IFI44, CHPF2, ZNF660, TAF10, RAPGEF1, MPZL1, PRPF18, MSX2, PRKAG2, KDM6B, LIPC, KLHL41, TLR4, CCDC191, SRRM1, UCHL5, TRAPPC6A, DNAJA4, TINAG, ARX, HRH4, SNX29, RUSC1, MPV17L2, VMA21, SORBS1, PPP5C, TOX, SESN1, MYO6, TRIM67, SUCLA2, PPIB, CBLL2, RNF225, SLC1A2, MLLT10, HS3ST2, SLC4A3, CACNA1A, COQ2, CNN1, NCS1, ZNF584, HHLA1, KCNA6, GRIP1, ASAP2, MTRR, PPIAL4E, PROKR2, OSBP, NPNT, AGTR1, ARPP21, SCN11A, POFUT4, NFKB1, CCDC13, AASDH, H2BC21, UBE2T, GBE1, PPP2R5A, C1D, RNF122, ANK2, CASP9, CASP3, MROH5, TCF12, ABCB10, STX4, EGLN3, MASTL, SAP30BP, C1orf198, FBXO16, INHBC, UBE4B, HCN3, SORBS2, IPMK, SCG5, GREM1, ARL17B, NDUFV1, SHTN1, UNC13A, CLCN6, QSOX2, TMF1, MITF, FOSB, KANTR, RIMOC1, MRPL55, ADGRG7, PPFIA2, CABYR, OR52N2, MRPL35, ZNF540, DDAH1, DCC, MSX1, NSUN4, LGI2, PDK4, TWIST1, TNRC6A, SLC26A5, FRRS1L, COBL, CYCS, GPR50, SLC7A1, SERTAD2, PTPRZ1, ATXN2L, CACNB2

Column: NIHMS1656365-supplement-1656365_SuppData11-12.xlsx-11-1G_2hr_decreasing_H3K27ac-Unnamed_14
Caption: H3K27ac enrichment at each of the post-stimulation time points (Fig. 4 a and e; **Supplementary Data 11**)
Genes (543): TLE1, GPR39, KRT25, SMARCA2, CTSF, CHD9, TBX3, CHN1, PLCH1, MGAT5B, SLC6A11, PCDH1, SLA, PGBD5, NRSN1, PSMD14, PRSS55, CDK17, FAM167A, PREP, INSIG2, PRRG2, DISP3, MROH8, DSC1, SPOPL, LRRC40, MSANTD1, HEXIM2, INO80C, HRG, OTOR, NFATC1, CSNK2A3, PSG2, PRDM11, DEUP1, BUD13, UBE3D, TPBG, CNTN3, RGS9, TLE4, GRIN2A, FAM133A, RPS6KA2, LRFN5, BFSP1, MGAT4A, RGN, PSG6, KLC1, FJX1, IGFBP5, NEO1, YWHAQ, HTR2C, DHRS4, EML1, ALKAL2, NYAP1, KNOP1, TSN, SHD, FBRSL1, TXNIP, FBXO44, NARS2, DDIT4L, CCNA1, C6orf118, SCAF8, CEP164, SNTG1, ZFHX3, ADCYAP1R1, SLC34A2, CACNA2D2, ABCG8, KANK4, SH2D6, TARM1, TENM4, SMOC2, CTSO, ZMYND12, CALCOCO1, COX11, GLIS3, SMIM12, PPARGC1B, RDH10, AGXT2, SNAI2, NOVA2, NKAIN3, POU2AF2, CARM1, RBFOX3, SCMH1, XBP1, PELI2, HACD4, NRL, COA6, CDK14, WDR27, CCDC171, CPNE2, PPP4R4, CD40, NNAT, SYPL1, AP2A2, ARHGAP12, TMEM209, BBC3, ZNF521, RERG, ADGRL1, ACVR2B, DHRS9, ZP4, TMEM235, ASXL2, SDC2, CT83, FRMPD1, NGB, SASH1, TOX2, SDHB, ACACA, CSMD1, KIZ, SCNN1B, THBD, PLA2G4C, LRMDA, YPEL5, NLGN4X, FYN, GTF2A1L, EEF2KMT, CAPN6, HDAC4, ZNF609, PSAT1, KAZN, GSC, CAMK1G, LRGUK, PDCD5, STPG4, ANXA6, OPRM1, MAGEB18, PCSK1, IDS, ANGPTL7, INSYN2B, FOXP4, TRAPPC3, ATG5, SERTAD4, UBE2G2, IMPG1, NTRK2, IPCEF1, IGSF21, ENGASE, SLC35F1, SLC6A1, POU3F4, LRP8, RBCK1, REN, ELAPOR2, CASZ1, MICAL3, FADS3, NOS1, DLG2, CTNNA1, LHCGR, TMEM179, TRIM29, FCHO1, GRAMD2A, CDCA8, CNR1, WASF2, C3orf49, MFAP3, PLPP3, SEMA6D, PXDN, CCDC68, GRM3, RIMKLB, UPB1, AJAP1, FOXN3, TNFSF8, ZC3H11D, ITGB6, TP53AIP1, CDH4, KIAA1614, DAPL1, ASS1, SEC16B, GPM6A, DAP3, GIMAP5, SCAI, ASIC2, BRINP2, GTSF1L, KIF13A, ERRFI1, PEF1, FGF6, C4orf33, DCLK2, DIRAS3, CACNA2D3, CCDC60, ZBTB40, LHFPL1, CYRIA, DENND1A, CFAP77, NHLRC3, DNASE1L3, ACVR2A, SRC, JCAD, FOXK1, PCSK2, FEZ1, EXTL3, LDB2, GPR3, NPIPA8, TMEM42, TXNRD3, NOBOX, NRP2, SIL1, TMEM177, TMEM131, MEX3B, AKT3, MROH2B, DMAC2L, ACKR3, MAP3K20, AMOT, MYT1L, FZD1, TP73, LCORL, SSBP2, STMN1, SMURF2, IL7, TRIML1, CSNK2A1, ZMIZ1, ARHGAP8, LCT, MANBAL, PLAAT1, MS4A14, RAB3C, HPS4, LMO2, EEF1A2, ERCC4, SPTSSA, KIF26A, HS1BP3, PLXNA2, TMIGD1, FAM204A, ALK, CADM1, CHRNB3, GPR31, TAFA1, KLHL6, COX7A2L, C7orf33, MGMT, SLC39A11, OXTR, CHD6, CLC, CPLX2, TMC4, RPS29, EPHB1, PPDPFL, CDH8, GALNT2, MB21D2, SERPINH1, CFAP144, PTPN11, DNAH2, MS4A10, ADCY1, ACOT11, ZNF706, RIN3, NKRF, TSHZ2, NAT1, MYO16, SQOR, CCDC196, HMGXB4, NKAIN1, RPAP3, ATP4B, OLFM2, ZBED1, GALNT14, PBDC1, FARS2, BRMS1L, MACROD2, GOT2, UPF1, CSF1, LPAR4, CDH22, NAT2, ARL4C, TMEM63C, UXS1, AR, DDR1, AKAP12, BANK1, NCALD, PTPRF, LNPK, LAMA3, PXDC1, TPBGL, KBTBD2, NMU, LASP1, PSD3, NCR2, PDZRN3, ICOS, TFAP4, OGDH, ZFR, NTPCR, XKR8, CASK, WNT7B, DAB2IP, REV1, PID1, PEX10, INTS4, CARTPT, GATAD2A, BUB3, SLC22A23, EDN1, HLF, TSPAN17, SLC16A2, CELF2, RCN1, ABLIM2, HSD17B10, AKAP13, HCN4, MRGPRX1, VSTM2L, NAPA, CST7, RRAGC, GFM1, RBBP6, ATP13A5, DEFA5, ARSG, PALM2AKAP2, NEDD1, PDE9A, PRCD, DCN, MBL2, CADPS, NXPE2, EBLN2, SYT16, SERPINE3, PPM1L, ENSA, ERAP1, NRXN2, SMIM15, TOM1L1, LGMN, ATP9A, CHD4, MDM4, SRBD1, CSF3R, ARHGEF28, MCM5, NTM, TMEM168, GLRX3, CACNA1E, ZKSCAN2, CBFA2T3, ACSF3, FGFR2, HTR1A, GALNT17, DYNLT3, RHBDL3, HSPA9, TTN, ZPLD1, TRPC4, TMEM131L, SCAND3, HACE1, CTTNBP2NL, AHDC1, GNB1L, PCDH18, C10orf105, SH2B2, ERI3, TNR, FSTL1, SYF2, RGS12, NCF2, SYT1, UBIAD1, KNCN, ELOA2, PIEZO2, SLC6A19, ALDH1B1, DYRK1A, TEX29, GABRP, RGS14, GAP43, ARID5B, CEP295, DSG1, CLEC2D, DSCAML1, SMIM30, MAOB, WDR4, DPF1, CCDC33, ACTRT1, SFMBT2, SPOCK2, BRS3, KCNH2, FAM168A, SRRM4, CELF1, AGPAT4, AFAP1, AACS, CSF2, LRP12, C1QTNF7, PCDH19, NRXN3, RPH3A, PRMT8, CDC42EP4, MTCL2, LSM3, GNG4, ADRA2A, STRIT1, C11orf87, FABP5, EGFR, SBK2, PIP5K1B, SRSF7, KCNG1, GHRH, SLC43A2, SGSM2, PPP2R3A, LHX5, GAL, ADGRD1, PARD3B, ASPHD2, SSBP3, USP46, CLDN23, STAU1, NPHP4, ZBBX, MC3R, FER1L6, KIF17, NCAM1, OR10AD1, GABBR1, AK5, ANKFN1, CLINT1, ITGA8, NANOS1, SALL3, CDH6, FSHR, QRFP, RBMX2, SEC14L1, USP6NL, PLXNA1, ATF7, CHGA, SLC2A9, TRIM42, SREBF1
